Paper: PMC9034393
Source: Rummagene, which extracts columns of genes from supplementary tables. Genes are given as human symbols even where the study used another organism, and not in the table's order.

Column: mmc5.docx-0-Symbol
Genes (95): PBLD, S100A11, PLD3, BLVRB, IFI16, CHDH, BHMT, GLYCTK, PDP1, RRP12, ANXA6, GLUL, AMDHD1, ABAT, PCK2, GNAI3, GNMT, GCA, TAP1, RPS27A, MRPS2, ABHD11, ATP6V1C1, CYP3A7, DHX29, HSD17B11, SDS, COTL1, HKDC1, ACAD8, SARDH, AKR1C4, ACADSB, BID, INHBE, MMAB, NAT8, DYNC1LI1, APIP, TYMP, ACOT1, F13A1, MRPL16, SLC43A3, SEC14L2, ITGA6, FUS, GLS2, CORO1A, SMARCA5, LSS, TAP2, CPQ, HMOX1, THBS1, RAB3GAP2, ACOT13, RDH16, CA2, TMEM109, ACADS, GOT2, KHK, PYGL, SLC29A1, PGM1, VIL1, FGL2, SLC27A5, HMGCS2, MAVS, AKR1D1, PSMB9, PTMS, KCTD12, RBP4, NDUFA5, AKR1B1, MAN1A1, MYL6B, PPA1, H1-1, ACAD10, GCHFR, ACADM, GSTA2, CAPN5, ENSA, CTSH, QPRT, UROC1, ISG20, PTPRC, ITGAL, ADH5

Column: mmc6.xlsx-Table_S6-node1
Genes (44): PPA1, ACAD8, BHMT, DHX29, ATP6V1C1, DYNC1LI1, F13A1, AKR1B1, HMGCS2, GOT2, ACADS, ITGAL, AMDHD1, ISG20, ADH5, GSTA2, CA2, ACAD10, HKDC1, ABAT, RPS27A, AKR1D1, ACOT1, ANXA6, SLC29A1, AKR1C4, MRPL16, PGM1, PCK2, GNMT, IFI16, GLS2, FGL2, BLVRB, PSMB9, KHK, GLUL, CHDH, BID, GLYCTK, ACADM, ITGA6, CORO1A, TAP1

Column: mmc6.xlsx-Table_S6-node2
Genes (50): VIL1, GOT2, ACADSB, SDS, PCK2, TYMP, SLC27A5, LSS, COTL1, PGM1, ACOT13, AKR1D1, TAP2, SLC43A3, GLUL, SARDH, MRPS2, SMARCA5, ACAD8, HMGCS2, THBS1, ACADS, UROC1, PPA1, ACADM, MRPL16, S100A11, PTPRC, HKDC1, PYGL, KHK, CHDH, ITGAL, HMOX1, QPRT, GSTA2, AKR1B1, TAP1, PSMB9, PLD3, CTSH, ACOT1, ADH5, FGL2, GNMT, GLYCTK, RRP12, RAB3GAP2, RPS27A, MAVS

Column: mmc7.xlsx-Table_S7-node1
Genes (92): ABCF1, NDUFA7, COL1A1, MYL6, PAFAH1B2, CDK5, SDS, GK, SNCA, SOD2, VDAC1, HSPE1, ALDH8A1, CROT, CHMP4B, ACSM3, CPS1, ATP5F1D, GLUD2, BCS1L, BPGM, CAP1, HBB, SLC2A1, HSPBP1, SLC4A1, PDLIM1, NUDC, HBA2, PCCB, MAT1A, GLS2, FOXRED1, ASS1, ATP5F1B, MYH9, MMUT, PLS1, RMND1, CTSH, CYP2C9, ANK1, FLOT2, DRG2, HBD, AMT, EGLN1, PHB1, AGXT, SCO1, CMPK1, KMO, PLEC, STOM, GLUD1, CA1, FABP1, DHRS4, HSPD1, INF2, CSRP1, ARG1, ACSL1, SLC25A4, SRSF3, NDUFA6, CHMP3, GLDC, NSDHL, FABP4, DNAJA3, TIMM50, AKR1C3, PHB2, HOGA1, PEA15, BCKDHB, FLOT1, ATP5F1C, PCK1, EPB42, CRYAB, SLC25A11, BCKDHA, CORO7-PAM16, MLYCD, ATP5F1A, HBG2, HMGCS2, OGDH, ANXA6, C1QBP

Column: mmc7.xlsx-Table_S7-node2
Genes (92): ZYX, CMPK1, CPS1, MMUT, SLC4A1, CROT, PDLIM1, FLOT2, NDUFA7, SCO1, ATP5F1B, KMO, SLC2A1, HBG2, ALDH8A1, FABP4, TAGLN2, AMT, PLS1, NSDHL, CRYAB, ISOC2, SRSF4, SHTN1, COPG2, SARDH, RNPEP, BCKDHA, STOM, TIMM9, FOXRED1, HBD, PLEC, PAFAH1B2, RBBP9, MYL6, UNC45A, TRMT10C, FABP1, TIMM50, GLS2, SLC25A20, SDS, SOD2, NDUFA6, PHB2, EPB42, HSPE1, UROC1, ATP5F1C, GLUD2, VDAC1, SNCA, BCKDHB, MLYCD, PCCB, BCS1L, AGXT, OGDH, HPGD, RHOC, CHMP4B, PDXK, SLC25A4, ATP5F1D, RDH11, STX4, SPRYD4, QPRT, HMGCS2, SLC25A11, PCK1, TIMCC, HBB, MAT1A, HBA2, ASS1, HSPD1, GLUD1, HSPBP1, MPO, AKR1C4, FLOT1, NUDC, GLDC, MYH9, VDAC3, PHB1, DHRS4, HOGA1, SDSL, C1QBP

Column: mmc4.docx-0-Symbol
Genes (151): SHTN1, HBA2, EGLN1, WDR11, PCCB, PLEC, ARG1, PHB2, CA1, CTSH, CLYBL, SRSF4, CAP1, AKR1C3, PEA15, ALDH8A1, CRIP2, BCKDHB, NUDC, SDSL, PLS1, C1QBP, HSPD1, TIMCC, CROT, RNPEP, MMUT, CHMP3, FLOT1, MYL6, AGXT, RHOC, SRSF3, SLC38A3, PDLIM1, FAM114A1, SLC25A11, NSDHL, BCS1L, MYH9, HMGCS2, SDS, FLOT2, ZYX, COL1A1, CMPK1, ARSL, MAN1A1, NDUFA7, MAIP1, SLC4A1, ATP5F1D, NPC2, FTL, PHB1, QPRT, HBD, MLYCD, AKR1C4, TRIP6, SLC25A18, VDAC1, TRMT10C, ACP1, NPTN, RP2, HBG2, PCK1, SNCA, ANK1, SLC25A20, MAT1A, VDAC3, FOXRED1, ASS1, SLC25A42, PAFAH1B2, SCO1, ACSM3, SOD2, DYNC1LI2, MECP2, FABP4, GLS2, MPO, TAGLN2, LPCAT3, BPGM, CPS1, GK, DHRS4, HBB, FABP1, CRYAB, BCKDHA, RBBP9, HPGD, TIMM9, OGDH, HSPBP1, KMO, RRAGC, CYP2C9, CSRP1, ISOC2, DRG2, ACSL1, DHRS2, HMGN4, FKBP11, PARP14, STX4, ABCA6, NDUFA6, ATP5F1A, SARDH, PLEKHA6, ECHDC3, NIBAN2, EPB42, PPP2CA, HOGA1, COPG2, STOM, CHMP4B, ABCF1, GBA3, INF2, CORO7-PAM16, ATP5F1C, TIMM50, ATP5F1B, AMT, RDH11, UNC45A, GLUD2, HSPE1, RMND1, GLUD1, PDXK, NAT8, SPRYD4, RTCA, ANXA6, UROC1, EIF2B2, SLC25A4, GLDC, DNAJA3, CDK5, SLC2A1
